Paper: PMC9013481
Source: Rummagene, which extracts columns of genes from supplementary tables. Genes are given as human symbols even where the study used another organism, and not in the table's order.

Column: peerj-10-13264-s006.docx-0-gene
Caption: positively correlated with the expression of ELOVL2-AS1 are the third and fourth columns of **Table S2**  429 genes are positively correlated with the expression of ELOVL2-AS1  Click here for additional data file
Genes (315): STK36, DOCK1, VAV3, DNAJC12, STC2, CA12, TIGD6, TPRG1, BBS5, ACADSB, ZNF703, COQ7, IQCH, ARSG, SLC19A2, ZNF552, SUSD3, BHLHE40, TRIM66, CACNA2D2, DCAF16, CMYA5, MBOAT1, HHAT, TMEM26, NOS1AP, GLS2, SAMD15, FGFR3, SREK1, PLIN5, CELSR1, SALL2, MRFAP1L1, WNK4, CCDC170, CALCOCO1, OSCP1, IGF1R, FRMPD2, HEXIM1, RAB11FIP3, KDM4B, EOLA1, POTEI, WDR93, APBB2, AP1AR, RBM11, EVL, HECTD2, SLC24A1, ANKRA2, FRS2, NXNL2, ZNF844, SPATA46, QNG1, SLC16A6, CCNG2, RALGPS1, TTLL9, KCNH1, SYTL4, GREB1, PYY, NUDT6, PREX1, TADA2B, GSTM3, USP30, UGCG, DCTN4, STH, SEMA3B, CFAP99, EXOC6, ACOT4, LMX1B, ADCY9, MDM2, SLC39A6, SRARP, GATAD1, AFF3, APPL2, CLSTN2, ERBB3, TMEM101, SYTL5, BCL2, INTU, FGD3, DNALI1, ZNF92, PARD6B, FAM241A, THSD4, FOXA1, CACNA1D, GRPR, DNAI7, MYOZ3, IGFBP4, MRTFB, RAI2, IGFALS, LONRF2, TESK2, ADD1, CCDC191, RGS22, SLC35E2B, SAXO6, APH1B, TUBA3E, ZNF776, CXXC5, CFAP57, DRC3, SEMA3F, ZNF763, SLC22A5, C5AR2, POC5, PRKAB1, MYB, MAP3K1, DNAAF1, BBS4, CFAP43, ADAMTS15, STMND1, METTL15, SEPSECS, CHAD, PGR, ABCD3, FAM13B, SLC7A13, TTC8, CCDC30, DCPH1, ELP2, CCDC196, EXOC2, DACH1, KIF12, RALGPS2, TESMIN, RBM24, WWP1, CFAP70, PCBD2, RERG, FAM161B, ELOVL2, NEK10, ZSWIM5, ZNF441, ETFBKMT, GLUL, CCDC148, ZFP14, TTC39A, CCDC74B, SIAH2, EFCAB12, MPP7, RIMS4, AMZ1, NOVA1, FSIP1, ZNF587B, GATA3, IL6ST, SERPINA5, FAM184B, KCTD6, TBX3, TCEAL1, KANSL3, MAST4, TAPT1, ZNF44, PGGT1B, ACER2, NXPH3, PDZK1, HACD3, AGBL2, PLEKHD1, ZNF20, CPEB2, TBC1D9, UBXN10, IGDCC3, MS4A8, MYRIP, FLNB, EFCAB11, EFHC1, ZNF814, RLN2, TRH, BTRC, GPR139, TRAK1, C1orf226, NAGS, PCP2, EZH1, CST9L, AZU1, BAIAP3, CCDC74A, MAK, ESR1, MAPT, ZNF563, ZNF587, DEGS2, TTC6, CFAP69, PPM1J, ZNF799, MINDY4B, NKAIN1, INPP4B, NR2E3, CSAD, PEX11A, KCNJ11, EMX1, NPY1R, P4HTM, MAG, CPLX1, SCUBE2, ZNF823, ZMYND10, MLPH, MCCD1, TTC36, BTF3, TLE3, UBE3B, DCDC1, NUDT12, ERICH3, ZNF442, TRIM45, INSYN2A, ANXA9, IFT140, CFAP210, RAD17, SUOX, PLPPR3, ZBTB7A, ZNF497, PALM, ZNF396, NAT1, RUNDC1, SGK3, JADE2, PTGER3, KCNK15, ARL3, TENT2, MNMIP1, DNAL1, PGLYRP2, CST9, MINDY1, WDR19, TPBG, IRS1, BBOF1, ERBB4, CELSR2, KLHDC1, MAGED2, PCSK4, TNRC6C, CIPC, RABEP1, TMEM229B, SLC26A1, BTG2, GFRA1, NCAM2, KIAA0232, AGR3, ABAT, CSNK1G3, TTC34, BMERB1, ADCY1, NRIP1, KLHDC2, ZNF680, FOXN1, RAB6C, LYPD6, GRIK4, BRD8, SFXN2, TPSG1, SPEF2, FAM47E, POLI, LZTFL1, KRT37

Column: peerj-10-13264-s005.docx-0-Target
Caption: P values of the eRNA region screening are listed in the second column of **Table S1**  35 target pairs  Click here for additional data file
Genes (32): FANCL, NKD2, CROT, PRSS23, BTG1, TNFAIP3, IFNG, TMEM64, A2M, MAL2, GNG12, NBPF6, LRRC8C, NBPF4, HEY2, CNN3, PZP, SGK1, ME3, SACK1H, DIRAS3, ELOVL2, DKK1, CCDC74A, BOD1, TNFRSF14, ERRFI1, CALML3, NIPAL2, OGFRL1, VIPR2, SLC1A3
